Paper: PMC11884765
Source: Rummagene, which extracts columns of genes from supplementary tables. Genes are given as human symbols even where the study used another organism, and not in the table's order.

Column: awae293_supplementary_data.pdf-7-Primary_antibody
Genes (9): AIF1, BCAS1, CSPG4, GFAP, MAG, MBP, OLIG2, SOX10, TPPP
